Paper: PMC13616736
Source: Rummagene, which extracts columns of genes from supplementary tables. Genes are given as human symbols even where the study used another organism, and not in the table's order.

Column: v1.xml-Table_1-Protein
Genes (13): ACADL, ACADM, ACADVL, ACAT1, ACLY, CPT1A, CPT2, ECHS1, FASN, HADHA, HADHB, MTTP, SCD
